Paper: PMC4909989
Gene lists read by software from the paper's tables and supplementary files (Rummagene). Names were converted to human gene symbols, whatever the organism studied; row order is not kept.

Column: ncomms11840-s3.xlsx-Sheet1-The_overlapped_genes_regulated_by_YAP_YAP_TEAD4-FL_YAP_TEAD4-S_and_YAP_RBM4
Caption: Supplementary Data 2The overlapped genes regulated by YAP, YAP/TEAD4-FL, YAP/TEAD4-S, and YAP/RBM4
Genes (359): AAGAB ABCC5 ACOT9 ACTL6A ADPGK ALG3 ANKRD54 ANXA1 APBA3 ARL8A ARPC4-TTLL3 ATP13A1 ATP6V1E1 AZI2 BAG3 BIRC5 BLK BZW2 C1QBP CAV1 CCDC127 CCDC34 CCDC61 CCNB1 CCNE2 CCS CD9 CDC20 CDC23 CDC50A CDCA3 CDCA8 CDK5 CDKN1B CDKN3 CENPF CEP55 CETN2 CFAP298 CFAP70 CHAF1A CHCHD1 CHORDC1 CIAO3 CIBAR2 CINP CKAP2 CLIP3 CLUH CMIP CNOT9 COA3 COA4 COG8 COX7A2 CPNE7 CSNK2A3 CTCF CTXN1 CYP2R1 DBF4B DBNDD2 DDT DDX11 DDX39B DDX54 DECR1 DEK DEXI DHX33 DNAAF5 DNAH11 DNLZ DPM2 DPP3 DVL2 DYNC2I2 E2F1 EFCAB13 EIF1B EIF3C EIPR1 ELAC2 ELL2 ELOF1 ELOVL2 ERH ETFA EXOSC5 FAM13A FANCD2OS FASN FBH1 FBXO46 FBXO7 FGF11 FGGY FKBP6 FLNC FMNL2 FOXD2 FOXD4L5 FOXRED1 G6PC3 GAGE12I GAL GAPDHS GBX2 GGCT GLMP GMEB2 GNB3 GPR108 GPR32 GPR39 GRAPL GTF3C6 GTPBP6 H2AX HAUS7 HCST HDDC2 HEBP2 HMGB2 HMGB3 HMGN2 HMOX1 HNRNPD HNRNPK HOXA11 HOXB8 HSD17B12 HSPA1A HTATIP2 ID1 ID3 IDH3B IDI1 IFRD2 IFT20 IFT52 IGFBP3 IMP3 INCENP JAZF1 JCAD KCNN2 KCNV2 KIF20A KIF2A KIFC1 KNSTRN KRT18 LEKR1 LIG1 LIMA1 LMNB1 LRR1 LRRC8D LSM12 LSM14A LSM5 LY6K LYPLA1 MAGEB2 MAPRE1 MBD2 MCC MED25 MFAP1 MFAP2 MKI67 MMADHC MNS1 MOB1A MORC2 MPP1 MRPL11 MRPL33 MRPL4 MRPS28 MRPS35 MST1 MTFR1 MTFR1L MTLN MYBL2 MYC NALF1 NCK2 NDC80 NDUFA3 NDUFA7 NDUFB9 NDUFV1 NFU1 NIPSNAP2 NLRP2 NME1 NOLC1 NOP56 NOP58 NOSTRIN NPIPA5 NSDHL NSMCE3 NSMCE4A NTN4 NXT1 OGG1 OVOL3 PAM16 PARK7 PARP9 PCBD1 PCGF1 PCNA PCYT2 PDCL3 PHF14 PHF5A PKIB PKMYT1 POLD1 POLR1C POLR2A POLR2K POLR3E POP5 POTEF PPIH PPIL3 PPP2R3C PPP3CA PPT2 PRKAR1B PRMT5 PROZ PRPF40A PSMB9 PSMG4 PSRC1 PTMA PTS PTTG1 PUS1 PUS7 PWWP2B PYGL R3HCC1 RAB40C RAB8A RAN RARG RASL10A RBM17 RBMX RHEX RIOK1 RIPPLY2 RNF114 RNF44 RPIA RPP25L RPP40 RPS13 RPS27L RPS6KB2 RPUSD3 RRAGA RRM1 RUFY3 SAPCD2 SCAF4 SCMH1 SDHC SEC61G SF3A2 SIPA1 SIRT6 SLC1A6 SLC29A1 SLC35G6 SLFNL1 SMARCC1 SMN2 SMPD1 SNRPE SOX13 SPA17 SPAG5 SPAG7 SPAG8 SPDL1 SPRYD4 SRM SSBP4 TACO1 TAP2 TFAP4 TFRC THAP12 TIMM13 TIMM17A TIMM21 TLCD1 TMED5 TMEM11 TMEM253 TMEM50A TMEM51 TNFRSF13B TNNI1 TOR3A TRHR TRIM17 TRIP13 TRMT1 TSG101 TSPAN17 TSR2 TTC21B TUBA1B TUBB TUBB3 TXNRD1 TYK2 UBA2 UBE2A UBE2T UCHL3 UFSP2 UHRF1 UNC119 UNC50 UNC93B1 UNG USP13 UXT VBP1 VPS25 WBP11 WDR20 WDR3 WDR72 WNT2B WRAP53 WRAP73 YBEY YJU2 ZCCHC9 ZMYND11 ZNF207 ZNF214 ZNF565 ZNF581 ZNF586 ZNF678 ZWINT

Column: ncomms11840-s2.xlsx-up-regulate-The_YAP_TEAD4-FL_YAP_TEAD4-S_and_YAP_RBM4_regulated_genes
Caption: Supplementary Data 1The YAP/TEAD4-FL, YAP/TEAD4-S, and YAP/RBM4 regulated genes
Genes (729): AAAS AAGAB ABCC5 ABHD10 ABHD14B ABTB1 ACP1 ACYP1 ADAM19 ADK ADM ADNP ADPGK AGAP6 AGPAT2 AKAP12 AKTIP ALAS1 ALG3 ALKBH6 ALKBH7 ANAPC5 ANKRD1 ANKRD54 ANXA4 APOO APPL2 ARF4 ARFGAP3 ARFRP1 ARHGEF16 ARID5A ARID5B ARL1 ARL13A ARL8A ARMCX6 ARPC4-TTLL3 ARRB2 ASF1B ASNS ATF3 ATF6B ATP13A1 ATP5MF-PTCD1 ATP5MK ATP6V1E1 AZI2 B3GNT7 BAK1 BCKDK BCL7A BECN1 BET1L BFAR BLK BMP2K BOLA3 BRD8 BRD9 BRI3BP BZW2 C1orf50 C2orf92 C3orf18 CA11 CADM4 CALU CAMK2N2 CAMKMT CARMIL1 CBFB CBS CCDC152 CCDC25 CCDC34 CCDC43 CCNE2 CCNG1 CCS CD9 CDC50A CDCA3 CDCA8 CDH2 CDK11B CDK5RAP3 CDK7 CDKN1B CDKN3 CDR2 CDRT15L2 CELF5 CENPF CENPK CEP76 CEP85 CETN2 CFAP298 CFAP70 CGAS CHAF1B CHD2 CHIC2 CIBAR2 CITED4 CKAP2 CLK3 CLMB CLNS1A CLPB CMIP CMTM1 CNOT9 CNTROB COG4 COG6 COG8 COLEC12 COMMD6 COPB2 COPRS COPS6 COPS8 COPZ1 CORO6 COX17 COX6A1 COX7A2 CPNE7 CRABP2 CRYBA1 CSNK2A1 CSNK2A2 CSNK2A3 CSTF2 CT45A3 CT45A6 CTDNEP1 CTNNAL1 CTSL CTU1 CWC15 CXCL14 CXCL2 CXXC1 CYFIP1 CYP2R1 CYTH3 CZIB DARS1 DBF4B DBNDD2 DDB1 DDT DDX11 DDX21 DDX27 DECR1 DGUOK DHX16 DHX33 DIO1 DMAP1 DMKN DNAJB1 DNAJC2 DNLZ DNMT3A DPM2 DPP3 DPY30 DRC3 DUSP3 DUSP5 DYNLT1 E2F1 EBAG9 EBNA1BP2 ECI2 EEF1A2 EFEMP2 EFNA2 EFNA5 EIF1 EIF1B EIF3D EIF3L EIF4EBP3 EIPR1 ELL2 ELOF1 ELOVL2 EMC7 ENOPH1 ENTPD6 ERGIC2 ERI3 ETFA ETV3 EXOSC5 EXOSC9 FADS3 FAM120C FAM13A FAM216A FAM234A FAM9A FAR2 FASN FASTK FBL FBRSL1 FBXO46 FBXO7 FBXW7 FCGR2A FGF11 FGGY FHL1 FIMP1 FIP1L1 FKBP11 FKBP6 FMNL2 FN1 FOXL2 FOXRED1 FST FZD5 G6PC3 GABARAPL1 GAD1 GADD45A GDI2 GFM2 GGCT GLA GLRX2 GLRX5 GMEB2 GNG10 GNL3 GNPAT GOLGA6L7 GOLGA8B GPR108 GPR32 GPR39 GPR85 GPS1 GRAPL GRB10 GSTM2 GTF2F2 GTF2IRD1 GTF3C3 GTF3C6 H2AJ H2BC18 HAUS8 HAVCR1 HDDC2 HDDC3 HIGD2A HIKESHI HMGA1 HMGB3 HMOX1 HNRNPA0 HNRNPH1 HNRNPR HOXA11 HOXB4 HOXB8 HPF1 HSD17B12 HSD17B4 HSPE1 HTATIP2 HTATSF1 IARS1 IDI1 IFRD2 IFT43 IFT52 IFTAP IGFBP2 IGFBP3 IGFBP6 IGSF23 IL31RA ILKAP IMP3 IMPA2 INAFM1 IRF9 ISCU ITGB7 ITPRID1 JAK1 JAZF1 JCAD JTB KATNA1 KCNJ13 KDELR3 KDM5D KIAA0408 KIF20A KIF22 KLF10 KLF15 KNSTRN KPNA2 KRT8 KRT86 KRTAP5-1 LAMTOR4 LARP1B LBR LEKR1 LIG3 LIMA1 LMTK3 LNX1 LRR1 LRRC34 LRRC42 LRRC45 LRRC8D LRRTM2 LSM1 LSM12 LSM14A LTA4H LTV1 LUC7L LYPD4 LYPLA1 MACROD1 MAD2L1BP MAGEA12 MAGEA3 MAGEB2 MANBAL MAP2K3 MAPK1 MAPK12 MAPRE1 MARK2 MATK MCEE MCM3 MCMBP MCUB MDC1 MDH2 MED10 MED22 MED25 METTL27 MFAP1 MFAP2 MFF MICOS10-NBL1 MIEF1 MIER2 MITD1 MIX23 MLLT3 MMADHC MPHOSPH10 MPHOSPH6 MPST MRPL11 MRPL16 MRPL17 MRPL18 MRPL33 MRPL37 MRPL4 MRPL40 MRPL53 MRPL58 MRPS17 MRPS18A MRPS2 MRPS35 MRRF MSX1 MT1E MTFP1 MTFR1 MTLN MUTYH NAAA NAE1 NAF1 NALF1 NANOGNB NBPF1 NCK2 NDRG1 NDUFA1 NDUFA7 NDUFAB1 NDUFB1 NDUFB9 NDUFC1 NELFA NELFB NEURL3 NEUROD2 NFS1 NFU1 NIPSNAP2 NIT2 NLRP2 NME1 NOAZFP NOLC1 NOP10 NOP58 NPAS2 NPDC1 NPW NR0B1 NRAS NRP1 NSDHL NSMCE3 NTN4 NUCB2 NUP93 NUTM2B NXT1 NYAP2 OAS2 OSGIN1 OTUD5 OXLD1 PACRGL PAFAH1B2 PAM16 PARK7 PARP3 PCDHA3 PCDHA5 PCID2 PCNA PDCD2L PELO PFN2 PHACTR3 PHF5A PHGDH PHLDB3 PHTF1 PICALM PIGO PIH1D2 PIMREG PIR PITX1 PKIB PKP4 PMP22 PNP POGK POLR1B POLR1C POLR2J POLR2K POLR3E POLR3G POTEF PPAN PPIH PPIL3 PPME1 PPP1CC PPP1R13L PPP2CB PPP2R2A PPP2R3C PPT1 PPT2 PRAF2 PRCP PRIMPOL PRKRIP1 PRPF19 PRPF40A PRXL2C PSAT1 PSMB9 PSMD1 PSME1 PSMF1 PSPC1 PTGES2 PTHLH PTRH1 PTS PTTG1 PWP2 PWWP2B R3HCC1L RAB12 RAB26 RAB40C RAD52 RALA RAN RAP1B RARG RARS1 RASL10A RBL2 RBM17 RBM4B RBX1 RCC1 RCCD1 REEP2 RHBDF1 RHEX RHOG RIN2 RIOK1 RNASEK RNF113B RNF114 RNF214 RNF215 RNF34 RNF44 RNPEPL1 RNPS1 RPIA RPL17 RPL36AL RPN2 RPP21 RPP25L RPP40 RPRML RPS13 RPS27L RPS6KB2 RPUSD3 RRAD RRAGA RRM1 RSPRY1 RUFY3 RUMY2 S100A10 S1PR2 SAAL1 SAGE1 SAMD7 SARS2 SCMH1 SCRN2 SDCBP SDF2L1 SDHD SEC11C SEC14L1 SEC61G SEL1L3 SEPHS2 SERPING1 SETSIP SF3A2 SF3B4 SFSWAP SFT2D1 SGCE SIGLEC14 SIGMAR1 SIL1 SIRT2 SIRT6 SLBP SLC1A6 SLC25A5 SLC29A1 SLC35C1 SLC35F1 SLC71A2 SLFNL1 SLITRK2 SMARCC1 SMCO4 SMIM19 SMN2 SMURF2 SNAPC2 SNRPA1 SNRPD1 SNRPE SNX24 SNX5 SOX13 SPA17 SPAG5 SPDL1 SPPL2B SPRED2 SPSB1 SQLE SRGAP1 SRM SSBP4 SSR4 SSRP1 ST7L STING1 STOML2 STRADA STX1A SYF2 SYNGR3 TACO1 TAF13 TAF1D TAP2 TAX1BP1 TBL3 TCERG1 TCFL5 TCIRG1 TEAD4 TFAP4 TGFBR2 THAP12 THOC3 THOC7 THRAP3 TIMM13 TIMM17A TIMM21 TIMM9 TLE1 TM4SF19 TMED5 TMEM120A TMEM123 TMEM141 TMEM14C TMEM253 TMEM256 TMEM50A TMEM51 TMEM59 TNFSF12-TNFSF13 TNNI3 TNXB TOMM6 TOR3A TOX2 TRA2A TRA2B TRAF2 TRAPPC5 TRMT6 TSC22D2 TSC22D3 TSG101 TSPAN17 TSR2 TSTD1 TTC7B TTLL12 TUBB4A UAP1 UBA2 UBA3 UBE2D1 UBE2N UBE2V2 UCHL3 UCP2 UGCG UIMC1 UNC50 UNG UPF3B UQCR10 UQCR11 UQCRFS1 USO1 UTP14A UTP6 UXT VAX1 VBP1 VEGFB VPS29 VPS37A VPS72 VSTM1 WDR18 WDR3 WRAP73 WWP1 YBEY ZBP1 ZC3H15 ZCCHC9 ZDHHC12 ZFP36 ZFP91 ZMYND11 ZNF207 ZNF214 ZNF277 ZNF302 ZNF404 ZNF565 ZNF576 ZNF625 ZNF678 ZNF830 ZNRD2 ZWINT

Column: ncomms11840-s2.xlsx-up-regulate-Unnamed_1
Caption: Supplementary Data 1The YAP/TEAD4-FL, YAP/TEAD4-S, and YAP/RBM4 regulated genes
Genes (282): AAAS ABCC5 ADAM17 ADAM19 ADNP AKTIP ALG3 ALKBH7 ANKRD1 ANXA4 ARF4 ARID5A ARID5B ARL8A ASIC5 ATF3 ATG3 ATP5MF-PTCD1 ATP5MK ATP6V1E1 BEND3 BTNL9 BZW2 C2orf92 C3orf49 CALHM5 CALR CAMK2N2 CAMKMT CARMIL1 CCDC43 CCS CD47 CD83 CD9 CDC26 CDC42 CDCA8 CDH2 CDK7 CDKN1C CELF5 CENATAC CENPK CETN2 CGAS CHAF1B CHIC2 CLMB CLNS1A COG4 COG6 COPS8 COQ7 CORIN COX7A2 CSNK2A2 CSNK2A3 CTDNEP1 CXCL14 CXXC1 CYP2D7 CZIB DAAM1 DDX11 DECR1 DMKN DNAJC2 DPM2 DPY30 DUSP3 EBAG9 ECI2 EFEMP2 EFNA2 EFNA5 EIF1B ELL2 ELOF1 EMC7 EMX2 ETFA EXOSC9 FAM216A FASTK FDX2 FGGY FHL1 FKBP6 FOXL2 FOXP1 FST FZD5 G6PC3 GABARAPL1 GLRX5 GLT8D2 GNG10 GNPAT GOLGA6L7 GOLGA8B GPI GPR108 GPR85 GSTM2 GTF2F2 GTF3C3 HDDC2 HIKESHI HMGB3 HPF1 IDI1 IFT27 INTS8 ISCU JAZF1 KATNA1 KCNJ13 KIAA0408 KLC4 KLF15 KLRC2 KNSTRN KRT86 LAMTOR4 LCOR LIG3 LNX1 LRRC34 LRRC42 LRRC45 LRRC8D LRRTM2 LYPD4 LYPLA1 MAGEB2 MED10 MED22 MFAP1 MIX23 MLLT3 MMADHC MMS22L MOAP1 MPHOSPH10 MRPL18 MRPL32 MRPL40 MRPL53 MRPS2 MSX1 MTFR1 MTLN NAA15 NAF1 NALF1 NANOGNB NBPF1 NCK2 NCS1 NDUFB1 NEU1 NEUROD2 NKG7 NOAZFP NOP10 NOVA1 NRP1 NSMCE3 NT5C3A NUBP1 NUCB2 NUDT19 NUDT2 NXT1 OSGIN1 PAFAH1B2 PAM16 PARK7 PCNA PHACTR3 PHF5A PHTF1 PIGO PIH1D2 PKIB POLR2K PPIH PPIL3 PPP2CB PRAF2 PRCP PRDM2 PRICKLE2 PRIMPOL PRXL2C PSAT1 PSMB9 PTP4A1 PTS PTTG1 PWWP2B RAB12 RASAL1 RBL2 RBM4B RC3H1 RGP1 RIN2 RIOK1 RNASEK RNF113B RNF168 RNF169 RNF214 RNF215 RPIA RPP21 RPP25L RPRML RPS6KB2 RPUSD3 RRAGA RSPRY1 RUFY3 SAP30 SEC61G SEMA4D SFT2D1 SGCE SIGLEC14 SIRT2 SIRT6 SKIL SLC35F1 SLC71A2 SLITRK2 SMIM1 SMIM30 SMURF2 SNX24 SOX9 SPCS1 SPINT1 SRGAP1 STAG2 STARD3NL STRADA TACO1 TAF13 TAP2 TBL3 TBP TEAD4 TFAP4 THRAP3 TIMM17A TLE1 TMEM51 TMEM59 TNFSF12-TNFSF13 TOMM6 TRA2A TRAF2 TSPAN17 TTLL12 UBA3 UBE2V2 UCP2 UGCG UQCR11 USO1 VAMP7 VAX1 WNK3 WWP1 ZBP1 ZDHHC12 ZNF493 ZNF576 ZNF678 ZNRD2

Column: ncomms11840-s2.xlsx-up-regulate-Unnamed_2
Caption: Supplementary Data 1The YAP/TEAD4-FL, YAP/TEAD4-S, and YAP/RBM4 regulated genes
Genes (857): AAAS AACS AARS1 ABCC5 ABCD4 ABHD10 ABHD12 ABTB1 ACBD3 ACTL10 ACYP1 ADAM15 ADAM17 ADAM19 ADGRB2 ADK ADM ADNP ADORA2A AGAP4 AGPAT1 AGPAT2 AIM2 AKAP12 AKR1A1 AKTIP ALAS1 ALDH18A1 ALDH2 ALG3 ALKBH3 ALKBH6 ALKBH7 AMN AMPD2 AMZ2 ANAPC2 ANKRD1 ANKRD27 ANXA4 APPL2 AREG ARF4 ARF5 ARFGAP3 ARHGEF10L ARHGEF25 ARID5A ARID5B ARL1 ARL8A ARMCX3 ARPC3 ARRB2 ARSD ASNS ASPHD1 ATF3 ATF4 ATF6 ATF6B ATG101 ATP1B3 ATP5F1D ATP5MF-PTCD1 ATP5MG ATP5PD ATP6V1E1 B4GALT2 B4GALT7 BAK1 BBLN BCAM BCKDK BET1L BFAR BICDL2 BMERB1 BMP2K BOLA3 BRD8 BRD9 BST2 BTNL9 BZW2 C16orf86 C1orf50 C20orf144 C2orf92 C3orf18 CA11 CABP5 CACFD1 CALU CAMK1G CAMK2G CAMK2N2 CARMIL1 CARS1 CASP4 CBS CCDC25 CCDC43 CCDC74A CCN1 CCNG1 CCS CD40 CD44 CD47 CD55 CD83 CD9 CD99 CDC26 CDC42 CDC42EP5 CDC50A CDCA8 CDH2 CDK11B CDK2AP2 CDK5RAP3 CDK7 CDKN1B CDKN1C CDRT15L2 CEBPG CELA2B CELF5 CENPK CEP85 CETN2 CFAP251 CFAP70 CGAS CHAC1 CHCHD6 CHCHD7 CHD2 CHI3L2 CHIC2 CHMP2A CHMP5 CHODL CHRNB4 CHST1 CHURC1-FNTB CITED4 CLDND2 CLIP1 CLIP2 CLMB CLPB CLPS CNOT7 COA5 COG6 COL13A1 COMMD5 COPB2 COPRS COPS6 COPS7B COPS8 COPZ1 COQ7 CORO6 COX17 COX4I1 COX7A2 COX7A2L COXFA4L3 CRABP2 CRYBA1 CSNK1E CSNK2A1 CSNK2A2 CSNK2A3 CST6 CSTF2 CT45A3 CT45A6 CTDNEP1 CTSL CTU1 CWC15 CXCL1 CXCL2 CXCL8 CXXC1 CYP2D7 CYRIB CZIB DAP DBP DCUN1D1 DDIT4 DDOST DDRGK1 DDX11 DDX21 DECR1 DHX16 DHX36 DMKN DMWD DNAJB9 DNAJC10 DNAJC2 DNER DNMT3A DPCD DPM2 DPY30 DRC10 DUSP5 EBAG9 ECI2 ECSIT EEF1A2 EFEMP1 EFEMP2 EFNA1 EFNA2 EFNA5 EGFL8 EGR1 EIF1 EIF1B EIF2D EIF3D EIF3K EIF3M EIF4A3 EIF4EBP1 EIF4EBP3 EIPR1 ELFN1 ELL2 EMC7 EMC9 ENKD1 ENOPH1 ENTPD6 ENY2 EPHX4 ERGIC2 ERI3 ERVFRD-1 ETFA ETV3 EVI5L EXT1 F8A1 FADS3 FAM120C FAM162A FAM216A FAM234A FAM24B FAR2 FASTK FBRS FBRSL1 FBXW7 FCGR2A FGGY FHL1 FIMP1 FIP1L1 FIS1 FKBP11 FKBP6 FOXL2 FOXP1 FST FXYD1 FZD5 G6PC3 GABARAPL1 GADD45A GADD45B GAR1 GBP3 GCM1 GCNT1 GDI2 GFM2 GGT1 GJB2 GLRX2 GLRX5 GLT8D2 GNG10 GNG12 GNL3 GNPAT GOLGA6L7 GOLGA8B GOT1 GPALPP1 GPER1 GPM6B GPR108 GPS1 GRB10 GRHPR GRIN3B GRPEL1 GSN GSTM2 GTF2F2 GYPC H1-4 H2AJ H2BC26 HACL2 HAUS4 HAUS8 HAVCR1 HDDC2 HDDC3 HIKESHI HLA-B HNRNPA1L2 HNRNPDL HOOK2 HPF1 HSD11B1L HSD17B12 HSD17B4 HTATIP2 HTRA1 IAH1 IARS1 IDI1 IFT43 IFTAP IGFBP2 IGFBP6 IGFBP7 IGSF23 IGSF8 IHO1 IL31RA IMPA2 INAFM1 INHBA INTS8 IQCE IRF7 IRF9 ISCU ISG15 ITGA5 ITGB1BP1 ITM2C JAZF1 JUN JUP KATNA1 KCNJ13 KDELR2 KDELR3 KDM5D KIAA0408 KIF22 KLF10 KLF15 KLF2 KLF4 KLHL7 KLRC2 KNSTRN KRABD4 KRT86 KRTAP5-1 KRTCAP2 KTN1 LAMB2 LAMTOR1 LAMTOR4 LARP1B LDHAL6B LDOC1 LGALS2 LIG3 LIMCH1 LMAN1 LNX1 LRP1 LRRC34 LRRC37B LRRC42 LRRC75A LRRC8D LRRTM2 LSM1 LSM10 LTV1 LUC7L LYPD4 LYPLA1 MAB21L3 MACROD1 MAGEB2 MAGED1 MAN2B1 MANBAL MAP1LC3B MAP2K3 MAPK12 MAPK14 MARK2 MATK MATN1 MCEE MCMBP MCOLN1 MCUB MED10 MED22 METRNL METTL27 MFAP1 MGLL MICAL2 MICALL2 MICOS10-NBL1 MIER1 MIER2 MIS18A MIX23 MLLT3 MMADHC MMS19 MOB4 MPHOSPH10 MPHOSPH6 MPST MPV17 MRM2 MRPL17 MRPL18 MRPL21 MRPL24 MRPL32 MRPL34 MRPL36 MRPL37 MRPL40 MRPL50 MRPL53 MRPL58 MRPS2 MRRF MT1E MT1X MT2A MTFR1 MTHFD2 MTLN MUTYH MYL12B MYL6B N4BP2L2 NAA38 NAAA NALF1 NANOGNB NBPF1 NCK2 NDRG1 NDUFA7 NDUFAF3 NDUFB1 NDUFC1 NELFB NENF NEU1 NEUROD2 NFKB1 NFU1 NINJ1 NKG7 NME7 NMRAL1 NOP10 NPAS2 NPIPB5 NPRL2 NPW NR4A1 NRP1 NSA2 NSMCE1 NSMCE3 NTN4 NUCB2 NUDCD3 NUDT19 NUDT2 NUP93 NUPR1 NUTM2B NXT1 OAS2 ONECUT3 OSBPL5 OSGIN1 OTUD5 OVCA2 OXCT2 OXTR P4HA1 PACRGL PAFAH1B2 PAM16 PAPPA PARK7 PCCB PCID2 PCLAF PCNA PDHB PDZD11 PELO PFN2 PHACTR3 PHF5A PHGDH PHTF1 PIGO PIM1 PIM3 PIR PITX1 PKD1 PKIB PLD3 PLPP2 PMM1 PMP22 PNP POGK POLR1B POLR1H POLR2B POLR2C POLR2J3 POLR2K POLR3D POLR3G PPAN PPFIA2 PPIB PPIH PPIL3 PPME1 PPP1CB PPP1CC PPP1R13L PPP1R15A PPP2CB PPP2R2A PPP3CA PPP4C PPT1 PPT2 PRAF2 PRCP PREB PRICKLE2 PRKCSH PRKRIP1 PRPF19 PRPF40A PRSS54 PSAT1 PSMA6 PSMB1 PSMB9 PSMC6 PSMD10 PSME1 PSMF1 PSPC1 PTHLH PTP4A1 PTTG1 PWP2 PWWP2B PYCR2 QSOX1 R3HCC1L RAB26 RAB40C RAD52 RALA RAP1B RARS1 RASA4B RASAL1 RBL2 RBM22 RBM4B RBX1 RC3H1 RCCD1 RCN3 RCOR1 RECQL5 REEP2 REEP6 RGP1 RGS10 RHBDF1 RHBDF2 RHOG RIDA RIN2 RIOK1 RIPOR1 RNASEK RNF113B RNF168 RNF214 RNF215 RNF34 RPIA RPL17 RPL26 RPL35A RPL36AL RPL39 RPN2 RPP21 RPP25L RPRML RPS27L RPS6KB2 RPUSD3 RRAGA RRAS RRP36 RUFY3 RUMY2 RWDD4 S100A10 S100A6 S1PR2 SAAL1 SAGE1 SANBR SAP30 SAT1 SCAMP3 SCFD1 SCN1B SCRN2 SDF2L1 SDHB SEC11C SEC22B SEC23B SEC61G SEC63 SEL1L3 SELENOW SEMA3C SERPING1 SESN2 SETSIP SFSWAP SFT2D1 SGCE SH2D2A SIGLEC14 SIL1 SIRT2 SIRT6 SKP1 SLBP SLC35B2 SLC35C1 SLC38A2 SLC71A2 SLITRK2 SMCO4 SMIM1 SMIM30 SMOC1 SMOX SMURF2 SNAI3 SNAPC2 SND1 SNRNP27 SNU13 SNX24 SNX5 SPAG5 SPATA31G1 SPCS1 SPINT1 SPPL2B SQLE SQOR SREBF1 SRGAP1 SRGAP2B SRGN SRM SSR2 SSR4 ST7L STARD10 STARD3 STARD3NL STC2 STEAP1 STING1 STRADA STX8 STYXL1 SURF2 SYF2 SYNGR3 TACO1 TAF13 TAF1D TAP2 TAX1BP1 TBL3 TCEA2 TCEANC TCF7L1 TCFL5 TCIRG1 TEX101 TFAP4 TFPI2 TGFBR2 TGFBR3L THAP7 THOC3 THOC7 THRAP3 THSD4 TIMM21 TIMM9 TJP3 TLE1 TMCC2 TMED9 TMEM120A TMEM126B TMEM132A TMEM141 TMEM14C TMEM256 TMEM258 TMEM39A TMEM43 TMEM50A TMEM51 TMEM59 TNFRSF10D TNFRSF11B TNFSF12-TNFSF13 TNFSF14 TNNI3 TNXB TOMM20 TOMM6 TOMM7 TOR3A TP53AIP1 TPRA1 TRA2A TRA2B TRABD2A TRAF2 TRAPPC5 TRIB3 TRIML2 TRNAU1AP TRUB2 TSC22D1 TSC22D2 TSC22D3 TSPAN17 TSPO TSR2 TTC17 TTC22 TTC7B TTC9C TTLL12 TUBB4A TULP2 TUSC2 TWF2 TXNDC9 UAP1 UBA2 UBAC2 UBAP2L UBE2D1 UBE2E3 UBE2N UBE2V2 UFM1 UGCG UIMC1 UQCR10 UQCR11 UQCRFS1 UROD USO1 USP8 UTP14A VAMP7 VAX1 VBP1 VEGFB VGF VPS37A VPS37B VPS72 WASHC3 WDR18 WDR48 WFS1 WRAP73 XPOT YARS1 YIPF3 YY1AP1 ZBP1 ZBTB7B ZC3H15 ZCCHC9 ZCRB1 ZDHHC12 ZFAND2A ZFP91 ZMYND11 ZNF385A ZNF565 ZNF57 ZNF625 ZNF678 ZNF830 ZNF853 ZNRD2

Column: ncomms11840-s2.xlsx-down-regulate-TEAD4-FL_YAP
Caption: Supplementary Data 1The YAP/TEAD4-FL, YAP/TEAD4-S, and YAP/RBM4 regulated genes
Genes (245): AANAT ACAA1 ACKR3 ADSS1 AGAP4 AGTRAP AJM1 AKR1C1 AMIGO2 ANAPC13 ANKHD1-EIF4EBP3 ANKRD13B ANPEP ANXA8 ARHGAP8 ARHGEF10L ARR3 ARRDC2 ASAP3 ATP2B1 ATP6V0B ATRIP AVEN BCLAF3 BFSP1 BICDL2 BLOC1S5 C11orf71 C1QTNF1 C4A CALY CAMK1G CAPS CASTOR1 CATSPERZ CCDC59 CCN2 CDCA5 CDRT15 CEMIP CFB CGA CHAC2 CHAD CHI3L2 CHKB CHRDL2 CHURC1-FNTB CKLF COL5A1 COL6A2 COL7A1 CPT1B CREG1 CSF2 CSF3 CSKMT CXCR6 CYTL1 DAGLB DEMA1 DHRS11 DNAJB5 DSG3 DUS4L DUSP14 EDIL3 EFEMP1 EGFL8 FADD FAM151A FAM161B FBXO2 FCMR FIZ1 FKBP1B FLOT2 FSBP FUOM FZD1 GAGE2A GGN GGTLC2 GHRL GPR146 GPR62 GPX3 GREM1 GSTZ1 GTF2H2 GTF2H2C H2AB2 HAS1 HFE HIGD1B HIGD1C HSD17B10 HSPE1-MOB4 HTRA1 IGFBP7 IL11 IL24 IL6 IL7 IQCF3 KCNMB3 KLF4 KLRK1 L1CAM LCOR LDHAL6B LEP LRIF1 LRRC14 LSM6 LYPD1 LYPD3 MAML1 MBOAT4 MBP MDP1 MED28 MMP2 MMP9 MOCOS MPV17L2 MRLN MTCL1 NFKBIE NKG7 NME1-NME2 NOD1 NOMO3 NPB NPIPA1 NRM NRSN2 OR2H2 OR6F1 ORMDL3 OSM PCDHGC3 PCED1B PDE10A PDPN PDZD11 PHAF1 PIANP PILRA PLIN4 PLPP3 PLPPR2 POLE4 POLR2G POLR2H POMK POMZP3 PPAN-P2RY11 PPIAL4G PPM1M PRELID3A PROCA1 PRR15L PSD PTCD1 PTCHD3 PTGIR QRFP RAB6C RAC2 RASA4B RASD2 RDM1 REXO4 RHNO1 RNF180 RNF212B RTN4RL2 S100A9 SAA1 SCN1B SDHAF1 SEPTIN4 SGCG SIK1 SKIC8 SLC13A4 SLC15A3 SLC25A26 SLC30A1 SLC35G2 SLC38A6 SLC7A4 SLC9A3 SMDT1 SMIM29 SMOC1 SNAP25 SNX15 SOCS1 SPATA25 SPRY2 SRRD ST3GAL3 STAMBPL1 SULT1A3 SULT1A4 SYT5 TAPBPL TCEAL8 TCL1A TEAD3 TFPI2 THAP10 TIMM22 TIPE2 TMEM156 TMEM190 TMEM198 TMEM219 TMEM35B TMEM60 TNFRSF11B TNK2 TRIM68 TRMU TRPA1 TSLIG1 TTI1 TTLL3 UGT2B10 VAMP2 VASN VCAM1 VCF2 WDR31 YPEL3 ZC3H12A ZIM3 ZKSCAN4 ZNF181 ZNF253 ZNF671 ZNHIT2 ZP3

Column: ncomms11840-s2.xlsx-down-regulate-TEAD4-S_YAP
Caption: Supplementary Data 1The YAP/TEAD4-FL, YAP/TEAD4-S, and YAP/RBM4 regulated genes
Genes (657): AACS AANAT ABCF2 ABHD16A ABHD8 ABTB2 ACAP1 ACAP2 ADAMTSL4 ADAP1 ADGRL1 AGTRAP AJM1 AKR1B10 AKR1C1 ALDH8A1 ALG13 ALG1L2 AMT ANKHD1-EIF4EBP3 ANKRD13B ANXA2R APBB3 APC2 APOLD1 APOO ARHGAP8 ARID3A ARL16 ARL2 ARMC6 ARRDC2 ARSK ASAP3 ASH2L ASIP ASL ATG9B ATP13A1 ATP13A2 ATP1A2 ATP5MC1 ATP6V1F AUP1 AVEN AVPI1 AVPR2 B3GALT6 B3GNT6 B9D2 BCL7A BCLAF3 BDH2 BDKRB1 BFSP1 BICDL2 BIK BLOC1S1 BLOC1S4 BLOC1S5 BLOC1S6 BPHL BTN3A1 BUB1B C11orf71 C1QTNF1 C1QTNF2 C1QTNF9B C1R C1orf216 C2 C2orf15 C3orf70 C4A C6orf136 C6orf52 CAPN10 CAPS CARS2 CASTOR1 CAT CATIP CATSPERH CATSPERZ CBR3 CCDC30 CCDC47 CCDC57 CCDC71L CCDC74B CCDC9 CCDC90B CCL2 CCL20 CCNI2 CCNJL CCR10 CCR7 CCZ1B CD1D CD37 CD40 CD81 CD82 CD99L2 CDA CDCA5 CDHR5 CDRT15 CELA2B CEP170 CERCAM CETN3 CFAP410 CFB CHAD CHADL CHCHD5 CHD6 CHI3L2 CHKB CHMP1A CHMP4A CHRDL2 CHTOP CHURC1-FNTB CIB2 CKLF CKMT2 CKS1B CLCF1 CLEC2L CLMP CLXN CMC1 CNNM2 CNRIP1 COL27A1 COLEC12 COPS5 COQ6 COX14 CPSF4L CPT1B CREB3L4 CRISPLD2 CROT CSF2 CSF3 CSKMT CSRP2 CSTPP1 CTAGE4 CTH CTU2 CWF19L1 CXCR6 CYP2B6 CYP2F1 CYP3A43 DAGLB DBNDD1 DCDC2B DCPS DCTN3 DCXR DDA1 DGCR6L DHRS11 DMAC1 DMAC2 DNAJB14 DNAJC1 DNAJC21 DNAJC30 DPF2 DPM3 DPPA4 DPYSL5 DSC3 DSG3 DUSP18 DYDC1 EIF4ENIF1 ELF5 ELL ELOVL7 EMC10 ENDOG EPGN ERAL1 ERCC3 ESR2 EXO5 EXOSC7 FAHD2A FAM120AOS FAM151A FAM161B FAM9C FBP2 FBXO2 FBXO48 FCMR FGF11 FHL2 FIMP1 FKBP1B FLOT2 FLRT1 FOXD3 FOXO3B FPR1 FRG2C FSBP FSD1 FUOM FXYD1 GABRA3 GAGE2A GALK1 GATD3 GCH1 GCNT7 GDPD2 GEMIN4 GET1 GGN GGTLC2 GHRL GINS3 GJB7 GLI4 GLMP GLS2 GLYR1 GNPTAB GOLGA6L6 GORASP1 GPAT2 GPR137 GPR146 GPR32 GPR62 GPR88 GPX3 GRAPL GRIN3B GSTM4 GSTZ1 GTF2A2 GTF2E1 GTF2H2C GTSE1 H2AB2 H2AC15 H2AC21 H2AC25 H2BC18 H2BC5 H3C13 H4C14 H4C15 H4C9 HAUS7 HCK HCN1 HCST HFE HIGD1B HIGD1C HOATZ HOMEZ HOXB7 HPS5 HSD17B10 HSPE1-MOB4 HTR2B ICAM1 IFI30 IGSF5 IL12B IL15RA IL1A IL1B IL32 IL3RA IL6 IL7 ILKAP IMP3 INCA1 IQCK ITPA JAG1 KANK4 KCNRG KCNV2 KCTD7 KDELR1 KDM8 KIF2C KIRREL3 KLF17 KRT7 KRT81 KRTAP5-1 LAMC2 LAMP3 LCAT LDAH LDHAL6B LEPR LGALS2 LIN37 LIPT1 LKAAEAR1 LLGL2 LMNTD2 LPCAT2 LRP3 LTB LY6E LY6G5C LYPD3 LYRM1 MAB21L2 MAML1 MAST3 MBOAT4 MC2R MCEE MCHR2 MDP1 MED28 MELK MFAP4 MMP9 MND1 MOB1A MOGAT3 MRGPRX3 MRM3 MRO MROH1 MRPL14 MRPL38 MRPS26 MRPS30 MSRB2 MST1 MTCL3 MTIF3 MTX2 MUC21 MXRA8 MYLK MYO5A MYOT NAB2 NAGK NANP NAXD NCBP2AS2 NDE1 NDUFAF8 NDUFB2 NEK5 NFKBIE NHEJ1 NHSL3 NICOL1 NINL NOD1 NOSTRIN NPAS1 NPTXR NR1H3 NRG1 NRIP2 NTAN1 NUBPL NUDT14 NUDT22 NUTM2A NUTM2D OAZ2 OCEL1 ODC1 OPN1SW ORMDL3 OSCAR OTUD3 P4HTM PACRG PALM2AKAP2 PARD6B PARP9 PAX8 PAXX PBDC1 PCDHB16 PDCL PDIA5 PDPN PDXP PDZD11 PEF1 PGAM2 PGAP2 PHF11 PIANP PIEZO1 PILRB PIP5KL1 PLA2G10 PLGRKT PLPP6 PLPPR2 PODXL2 POFUT4 POLR2D POLR2H PPIAL4G PPIC PPM1M PPP1R14A PPP4R4 PRAC1 PRCC PRDM7 PRELID3A PREX1 PRKCI PRND PROCA1 PRR15L PSD PSMC2 PSMD12 PTCD1 PTCHD3 PTDSS1 PTGIR PTPRK PTRH1 PTRHD1 QRFP RAB36 RAB37 RAB39A RAB6C RABEPK RABGAP1L RAD9B RANGRF RARRES1 RASA4B RASD2 RBFOX3 RBM43 RCE1 RCOR3 REXO4 RGMB RGS14 RGS20 RGS3 RHNO1 RHOT1 RIDA RILPL2 RNASEH2A RNF113A RNF121 RNF144B RNF157 RNF166 RNF212 RNF212B RNF40 RPL3L RRM2 RTCB RTN4RL2 RUMY2 S100A1 S100A4 SAA1 SAMD5 SAMD7 SBF1 SCN2B SCO2 SCT SCUBE3 SDHAF1 SDSL SEC14L3 SELENOO SERINC1 SERTAD3 SGCB SGCG SH2D7 SHMT1 SIAH2 SIRAL1 SIVA1 SIX4 SLAMF7 SLC10A1 SLC22A9 SLC25A11 SLC25A14 SLC25A18 SLC25A29 SLC30A7 SLC35G2 SLC52A1 SLC66A1 SLC67A1 SLC6A4 SLC7A7 SLFN5 SMAGP SMCO3 SMDT1 SMIM12 SMIM29 SMIM8 SMN2 SNUPN SNX15 SOCS1 SOX18 SPAG16 SPAG4 SPAG8 SPATA13 SPATA25 SPDYE2 SPDYE2B SPHK1 SPIN2B SPMIP3 SPRING1 SPSB3 SRA1 SSC4D SSTR2 ST3GAL3 ST6GALNAC4 STARD10 STOM STPG4 SULT1A3 SULT1A4 SULT1E1 SYDE2 SYNGR1 SYNGR2 SYT5 TADA2B TAF12 TANGO2 TBC1D22A TCAIM TCEAL8 TCL1A TEAD3 TEX101 TGIF2 THAP8 THBS3 TIMM22 TIMP1 TIPE2 TIRAP TJP3 TMC4 TMED8 TMEM114 TMEM127 TMEM134 TMEM156 TMEM165 TMEM219 TMEM222 TMEM238 TMEM25 TMEM267 TMEM35B TMEM45B TMEM60 TMEM68 TNFAIP8 TNFRSF10A TNFRSF1A TNFSF10 TNS2 TNS3 TNXB TPPP TRAPPC2L TRHR TRIM61 TRMU TSPAN9 TTI1 TUBA3D TULP2 TWIST2 TXNDC12 TXNL4B TXNRD2 UBE2G1 UBXN11 UGT2B10 UNC45A UPK1A UQCC5 USB1 UST VCAM1 VDR WDR24 WDR31 WDR73 WDR89 WFDC8 WHAMM WTIP XCL2 XDH ZBED11 ZBTB7A ZC3H12A ZCCHC4 ZCCHC7 ZDHHC24 ZDHHC8 ZER1 ZFAND2A ZFTRAF1 ZKSCAN4 ZNF223 ZNF28 ZNF429 ZNF581 ZNF613 ZNF717 ZNF721 ZNF763 ZNF770 ZNF789 ZNG1E

Column: ncomms11840-s2.xlsx-down-regulate-RBM4_YAP
Caption: Supplementary Data 1The YAP/TEAD4-FL, YAP/TEAD4-S, and YAP/RBM4 regulated genes
Genes (164): ACAD8 ACMSD ACRV1 ACTRT3 AGAP2 ALG13 ALOX12 ANKHD1-EIF4EBP3 ANKRD10 ARMC6 ATP5MC1 ATRIP AVEN BTBD10 C11orf71 C1QTNF9B CA7 CAPS CARNMT1 CATSPERZ CCN6 CCR10 CDRT15 CEMP1 CERKL CIB2 CIMIP2A CKMT2 CLEC12A CLEC2L CMTM1 COX14 CREB3L4 CTRL CXCR6 DCTPP1 DMAC1 DPM3 DUS4L DUSP28 EMC2 ENDOG EPOR ERCC1 FADS2 FAHD2A FAM120AOS FAM151A FLG FNTB FSBP GAGE2A GALT GCHFR GLIPR1L1 GLMP GNRH1 GPR137 GPR88 GPX3 GRAPL GULP1 H2AC15 H2BC21 HAUS7 HCK HCST HIGD1B HIGD1C HNRNPH2 HOXC9 HSPA12B HSPE1-MOB4 IL3RA INCA1 IPPK ITPA KAT5 KCNMA1 KHDC1 KIRREL3 KLRK1 KRT17 LKAAEAR1 LNP1 MAML1 MATCAP2 MBOAT4 MC1R MDP1 MED11 MMP24 MRM3 MYCBP MYLK MYO19 MYT1 NCAPH2 NOD1 NOSTRIN NPB NUTM2A OR2A1 OR2A42 OR6F1 PARP9 PCDHA5 PERM1 PIANP PKP3 PMM2 PPAN-P2RY11 PPIAL4G PPP4R4 PRR15L PTCD1 RAB41 RASD2 RDM1 RFFL RHNO1 RILPL2 S100A9 SCO2 SFT2D3 SGCG SGPP2 SHMT1 SLC9B1 SMIM29 SMN2 SNX15 SOCS1 SPAG8 SPATA25 SRRD STEAP1B SULT1A3 SULT1A4 SUMO1 SUOX TAF7L TBC1D28 TDP2 TGIF2 TIMM22 TLCD3A TMED1 TMED8 TMEM102 TMEM68 TRHR TRIM11 TRIM17 TRMU TSLIG1 TSPO2 TTC31 TTI1 ZNF224 ZNF28 ZNF613 ZNF671 ZNHIT2
